Paper: PMC10320689
Gene lists read by software from the paper's tables and supplementary files (Rummagene). Names were converted to human gene symbols, whatever the organism studied; row order is not kept.

Column: cir-22-0814_supplementary_tables_suppst1-st4.docx-0-Gene
Caption: Materials were used in the research  Click here for additional data file
Genes (5): AQP3, DSC3, JSRP1, KRT17, SLITRK6
